Source: Rummagene, which extracts columns of genes from supplementary tables. Genes are given as human symbols even where the study used another organism, and not in the table's order.

Genes (32): ADAM32, ARHGAP8, AZU1, CEACAM6, CEBPB, DEFA1, DEFA3, DEFA4, ELANE, FSIP2, GFPT2, HBG1, HBG2, HMMR, INHBA, ISY1-RAB43, MPO, NEBL, PCLAF, PFDN4, PPARGC1A, RNASE3, RPL17-C18orf32, RPL9, RPS3A, RWDD3, SHLD3, TIGD1, TLCD4-RWDD3, UTS2, ZNF205, ZNF208
Column: ADVS-13-e08867-s001.xls-Table_S6-Unnamed_1

Genes (13): ARHGAP8, AZU1, CEACAM6, HMMR, ISY1-RAB43, NEBL, PFDN4, PPARGC1A, RPL9, RPS3A, RWDD3, TLCD4-RWDD3, UTS2
Column: ADVS-13-e08867-s001.xls-Table_S7-Unnamed_1

Genes (18): AP1S2, CACNA1C, CAPZA2, CCNE2, CD69, COPS2, CSNK1G3, FOXM1, IGF2R, ITGA9, ITGB3, MYLK, PBX1, PCYT1B, PPARGC1A, PRKG1, RRM2, THBS1
Column: ADVS-13-e08867-s001.xls-Table_S8-Unnamed_2

Genes (387): ABCD1, ACKR2, ACP5, ACVR2B, ADA2, ADAM22, ADAMTS1, ADAMTS5, ADCY7, ADGRE2, ADGRE5, ADGRL3, ADPGK, AHNAK2, AHSP, AK9, ALDH1A2, AMPD2, AMY2B, ANKRD42, ANTXR1, AOPEP, AP1G2, APBB2, APLP2, AQP3, ARHGAP11A, ARHGAP27, ARHGAP28, ARHGAP42, ARHGEF28, ARL4A, ARMCX4, ASPM, ATP11A, ATP1B2, B3GNT5, BAHD1, BPGM, BRCA1, BTLA, CABP1, CALCRL, CAMKMT, CARD11, CBX6, CCDC112, CCDC126, CCDC138, CCDC171, CCDC30, CCDC68, CCDC80, CCNL1, CCNL2, CD14, CD59, CDCA2, CDK1, CDKN1A, CEBPZOS, CENPF, CENPI, CENPT, CEP112, CEP76, CFL2, CFP, CHAF1A, CHEK1, CHERP, CHST15, CLDN5, CLSPN, CLUH, CMIP, CNKSR3, CNN3, CRIM1, CRPPA, CSF1R, CSF2RA, CTDSPL, CTSA, CTTN, CYB5A, DBF4B, DDR2, DENND4B, DEPDC1, DGKA, DGKD, DLG5, DMTF1, DNAAF11, DONSON, DSP, DST, DTL, DTNA, DYNC2H1, EFEMP1, EHD3, ELL2, EML1, EMP1, ENAH, EPB41L4A, ERAP2, ERRFI1, EXPH5, F2RL3, F8, FANCB, FANCD2, FAT4, FCMR, FERMT3, FEZ1, FGD2, FGF12, FGGY, FHDC1, FILIP1, FLACC1, FZD5, GABRE, GIGYF1, GNB5, GORAB, GORASP1, GPR137, GPT2, GRN, GULP1, GYPE, HELZ2, HEY1, HIVEP3, HLA-A, HLF, HMGB3, HMGN5, HMGXB4, HMMR, HOPX, HSH2D, IER3IP1, IGF1, IKBIP, INHBA, IRS1, ITGA1, ITGA2, ITGA4, ITGB3, ITPR1, ITSN1, JAKMIP2, KCNH2, KCNN3, KDR, KIAA1217, KIF14, KIF15, KIF21A, KIZ, KLF5, KRT10, KRT23, LAMB1, LDLRAP1, LHFPL2, LIFR, LILRB1, LILRB2, LIMA1, LIMCH1, LIMS1, LIPA, LMF2, LMLN, LMO7, LPAR5, LRRC25, LYVE1, MADD, MAGI1, MAGI2, MAN1A2, MAOA, MCC, MCM8, MECOM, MEIS2, MELK, MET, MFAP3L, MFSD2A, MGST1, MLEC, MORC4, MPDZ, MPEG1, MPIG6B, MS4A3, MYB, MYCL, MYH9, MYL4, NAAA, NAV2, NAV3, NCKAP5L, NDRG2, NDRG4, NET1, NIBAN3, NKTR, NOS1, NOTCH1, NOTCH2, NOVA2, NR2F1, NSMCE2, NUF2, NUP210, NUSAP1, OGT, P2RX1, P4HA2, PAG1, PALB2, PALLD, PALMD, PANX1, PARD3B, PARPBP, PAXBP1, PCBD2, PCDH9, PCLAF, PCSK5, PDE10A, PDE6A, PDE7B, PFDN4, PHLDA1, PHLDB1, PIEZO1, PIK3IP1, PIN4, PITPNM2, PLD1, PLEC, PLPP1, PLSCR4, POGLUT3, POLR3G, POSTN, POU2F2, PPM1H, PPM1L, PPP1R9A, PRC1, PRKAR2B, PRSS23, PSAP, PTGIS, PTPN13, PTPN21, PTPRB, PTPRJ, PTPRM, PYCR2, PYGB, RAB5IF, RAD51AP1, RAI14, RANBP17, RAPGEF4, RASSF8, RBFOX2, RCN1, RELL1, RELT, REPIN1, REXO1, RHOJ, RHOT2, RNF152, RNF213, RPH3A, RPL26, RRAGD, RRM2, RSRP1, RUNX1T1, SEC14L5, SEC61B, SELENBP1, SELENOK, SEM1, SEMA3D, SERPINB10, SETD1B, SGSM2, SHANK2, SHMT1, SIDT2, SLA2, SLC16A7, SLC25A25, SLC41A2, SLC9A6, SMAD3, SMAD6, SMARCA1, SNRNP70, SNX24, SOCS6, SORBS2, SOX6, SPATA7, SPINT2, SPRYD7, SRC, SRPRA, STIM1, STOX2, SULF1, SUN2, TACC2, TAF13, TATDN1, TBXA2R, TCEAL4, TCEAL9, TCFL5, TCIRG1, TEAD1, TEK, TFDP1, TGFB1, TGFBR2, TGOLN2, THBS1, TIPIN, TLL1, TLR2, TLR5, TLR8, TMC8, TMOD1, TNFRSF1B, TNFSF14, TNRC18, TOP2A, TPP1, TPX2, TRAK2, TRIM13, TRIM2, TRPC6, TSPAN18, TST, TTC9, UACA, UNC13A, UPF1, USP53, VCAN, VCL, WDFY4, WWTR1, ZAP70, ZC2HC1A, ZC3H6, ZC3HAV1L, ZNF142, ZNF257, ZNF470, ZNF521, ZNF568, ZNF569, ZNF829, ZSCAN12
Column: ADVS-13-e08867-s001.xls-Table_S9-Unnamed_1

Genes (12): ARHGAP8, AZU1, CEACAM6, HMMR, ISY1-RAB43, NEBL, PFDN4, PPARGC1A, RPL9, RWDD3, TLCD4-RWDD3, UTS2
Column: ADVS-13-e08867-s001.xls-Table_S10-Unnamed_1

Paper: PMC12806223
